Source: Rummagene, which extracts columns of genes from supplementary tables. Genes are given as human symbols even where the study used another organism, and not in the table's order.

Genes (32): HLA-DMB A2M KRT18 LAMA5 CD4 HLA-DMA CYBB GIMAP4 CD53 C1QB LAIR1 PECAM1 TNFRSF1B CD163 HLA-DRB3 MS4A6A LCP1 WIPF1 ZEB2 HLA-DPA1 IL10RA ITGB2 HLA-DRA ENG CD14 FCGR1A CTSS FCER1G C1QA CD74 ITGA3 PTPRC
Column: 12943_2023_1816_MOESM1_ESM.pdf-0-CSF1R
Caption: Transcriptional profiling for each of these regions was performed (Fig. **1**)  Supplementary Material 1

Genes (43): GIMAP6 TLR1 FGF9 FLNC FPR3 HLA-DRB4 HAVCR2 LAMC2 FPR1 CXCL16 CD84 CD68 DSP CLEC7A INPP5D CFB PRKDC ITGB4 PPL CXADR LGALS9 HLA-DOA LILRB4 LYZ KRT19 C3AR1 EPHA2 JAK3 MET CD37 NCF4 CDH2 CD9 SPRED1 MS4A4A FSTL3 HCK IGF1R CD34 SLC39A6 FZD6 MRC1 TBXAS1
Column: 12943_2023_1816_MOESM1_ESM.pdf-1-HLA-DQA1
Caption: Transcriptional profiling for each of these regions was performed (Fig. **1**)  Supplementary Material 1

Genes (43): SFRP4 ITGA1 MSR1 SIGLEC1 PTGER4 SKP2 PVR GMIP HSP90B1 EFNA1 TFRC LY6E NID2 MUC1 TLR4 ITGA4 GLS TNFSF12 PDGFRB CSF3R RAC2 THY1 PRDX5 EGFR C4B CXCL12 SYK S100A9 RASA4 GPSM3 ERBB2 SMARCA4 COX6A1 SAMSN1 CAPN2 LILRB1 ACTA2 IRF8 JAML TP53 TLR2 F13A1 ITGAX
Column: 12943_2023_1816_MOESM1_ESM.pdf-2-COL6A3
Caption: Transcriptional profiling for each of these regions was performed (Fig. **1**)  Supplementary Material 1

Genes (43): NRP1 NDUFS8 PSMB10 EIF4EBP1 EFNA5 MST1R ELMO1 ITGB8 NOTCH2 PRDM1 C1S SLC16A1 C5AR1 MCAM TREM2 ARNT2 ATP2A2 KRT5 TNFRSF10B YTHDF2 PUM1 RAD21 MIF WT1 PLOD2 LYN WEE1 CD46 ITGAM MERTK NCOR2 NDUFA13 IL2RB NUP107 NECTIN2 LILRB2 ILF3 TPR GAS1 API5 SFRP2 ITGAL HLA-DQB1
Column: 12943_2023_1816_MOESM1_ESM.pdf-3-CDH3
Caption: Transcriptional profiling for each of these regions was performed (Fig. **1**)  Supplementary Material 1

Genes (42): CIC MCM7 CMKLR1 DNAJC14 GOT2 IL4R MAP3K20 KEAP1 CDK6 SIN3A FCGRT CLU AXIN1 BMP4 LIF ASNS TNFRSF12A RIPK3 MSH6 GTF3C1 FLNB ALCAM STAG2 SOD1 SLC11A1 C7 SERINC3 NDUFA7 CACNB3 CD200 MAP3K7 NDUFB10 VCAN C1R ANLN CD36 PSMB7 TNFRSF1A COL3A1 OLFML2B DSC3 PPP2R1A
Column: 12943_2023_1816_MOESM1_ESM.pdf-4-CDH5
Caption: Transcriptional profiling for each of these regions was performed (Fig. **1**)  Supplementary Material 1

Genes (42): TUBB IL2RG TYMP ANXA1 BBS1 PRKCD STMN1 COL1A2 HLA-DRB5 PRKAR1B FGFR1 FGF18 SMAD3 APP PHGDH TNKS MCM4 NDUFA1 AKT2 PDGFC C1QBP IL17RA ETS1 FLT1 IL21R IL1R1 HDAC6 APLNR NUMBL COX6B1 HSPA6 PIK3CD TGFB2 POLR2H IFNGR2 CASP1 PSMC4 IL2RA CSF2RB BAD VCAM1 TLR7
Column: 12943_2023_1816_MOESM1_ESM.pdf-5-REL
Caption: Transcriptional profiling for each of these regions was performed (Fig. **1**)  Supplementary Material 1

Genes (43): TOP2A KRT7 RB1 STAT3 THEM4 S100A8 CD2 RPL23 UQCR11 NDUFA11 ICAM1 RUNX3 CX3CR1 ITGA6 U2AF1 ITCH CDK4 WNT2B CTSH CKLF CCL4 CCNB1 CNOT2 ANP32B TMEM140 NKG7 HACD2 SMPD3 CD55 PLA2G2A NDUFB7 FOXC1 PPP2CB COX5B SERINC1 SFXN1 MDM2 CCL5 NDUFB4 TRAF7 CD48 SMC1A ERCC3
Column: 12943_2023_1816_MOESM1_ESM.pdf-6-RRAS2
Caption: Transcriptional profiling for each of these regions was performed (Fig. **1**)  Supplementary Material 1

Genes (43): MRPL19 HDAC2 NDUFA12 NPM1 CD83 MEN1 ACY1 SMC3 CD47 BCL2 BST2 AKAP1 GNG12 IL1RAP PEBP1 PSMB2 ERCC2 RAC1 MFNG MAP3K1 NSD3 CD86 SRSF2 BRD3 PTPN11 CDC25B EGR2 GNA11 NF1 CDH1 UBA7 COL1A1 B2M IL18 TRAF2 RAF1 MSH2 CCR5 SFN LDHB NLRC5 ANKRD28 CXCR4
Column: 12943_2023_1816_MOESM1_ESM.pdf-7-MAPK9
Caption: Transcriptional profiling for each of these regions was performed (Fig. **1**)  Supplementary Material 1

Genes (43): BAMBI DIPK2B TET2 C2 ARNT GTF2H3 SMAD4 MAVS ADAM12 PDPN TFE3 MAP2K2 JAK2 POLR2A TNFRSF14 RAD50 PDGFB MIB1 PCNA H2AX NFATC2 NFE2L2 SOS2 FLNA NOTCH3 ALDOA CD3E POLR2D TAPBP CPSF7 MYC CTSW SAA1 SDHA CCND2 JAM3 NSD2 JUP FANCF ANGPT2 COL4A5 LTBR CACNG4
Column: 12943_2023_1816_MOESM1_ESM.pdf-8-CENPF
Caption: Transcriptional profiling for each of these regions was performed (Fig. **1**)  Supplementary Material 1

Genes (43): SPRY4 C4BPA NDUFA3 IDH2 CDK2 IL6ST GPX4 LY96 KDM6A HHIP IRAK1 TNFRSF11B STING1 TBP HHEX ATP5ME CACNA1C PSEN1 RPL7A FUBP1 TWF1 PIK3R2 ABCF1 TFDP1 SHC1 KRT10 CCND1 BCL6 GBP4 CD81 C3 LFNG CD8A GZMK RICTOR STK11 ID4 UBC ATF1 BRD4 GPI LEF1 MAP3K12
Column: 12943_2023_1816_MOESM1_ESM.pdf-9-RRAD
Caption: Transcriptional profiling for each of these regions was performed (Fig. **1**)  Supplementary Material 1

Genes (42): SLC25A1 PKM SERPINA1 RUNX1T1 KMT2C HRAS COMP PYCR2 CDKN1C TBL1XR1 ARID2 L1CAM SNAI2 PLK1 BCL2L1 CDC20 SMAP1 RANBP2 ELOB TCF3 RPS27A CXCL10 TDO2 SELL NDUFB1 PBX1 MCM2 ZEB1 CD40 RIMKLB KRT17 CD58 CEBPB H3-5 SLC2A1 PNMA1 PDGFRA BIRC5 HLA-E CARD11 FAP PFKFB3
Column: 12943_2023_1816_MOESM1_ESM.pdf-10-SHC2
Caption: Transcriptional profiling for each of these regions was performed (Fig. **1**)  Supplementary Material 1

Genes (42): DKK1 STAT6 NFKBIZ ATRX ATP5F1D SP1 HAMP SOCS1 HLA-DOB CD69 SOD2 ATR ATF2 UBE2C ST6GAL1 ETV1 LRP5 PDGFA RFC4 NDC1 RPTOR CXCL9 SPRY2 PSEN2 MMP9 PIM1 PPP2R3A CFI FEN1 TNFAIP6 CXCL13 ACVR2A NBN DAXX BRD2 CD3D TGFB1 RGMB CDKN1A TYMS EWSR1 CREBBP
Column: 12943_2023_1816_MOESM1_ESM.pdf-11-PRC1
Caption: Transcriptional profiling for each of these regions was performed (Fig. **1**)  Supplementary Material 1

Genes (43): H3C8 ELK1 SBNO2 HLA-B GSK3B NR3C1 RELA DTX3 SLAMF6 IRS1 CD44 NFATC4 MME MMP11 H3C2 CFD BCAT1 TNFSF10 ARID1B DDB2 RSAD2 TSPAN7 LTBP1 COL5A2 H3-3A SERPING1 OAS2 MAPK12 NR4A1 P4HA2 IL15RA IGF1 CD209 CD22 DDIT4 DAB2 PIK3R1 CACNA2D1 TAP1 HES1 OAT RORA FGF2
Column: 12943_2023_1816_MOESM1_ESM.pdf-12-P2RY13
Caption: Transcriptional profiling for each of these regions was performed (Fig. **1**)  Supplementary Material 1

Genes (43): FZD4 DEPTOR FZD1 MYBL2 MAPK14 EGR1 TNFRSF25 AMH HELLS ABL1 SF3B1 JAG1 SMO SERINC5 CCL2 IER3 CCL15 POU2AF1 IL33 CXCL2 CXCL14 SPP1 DUSP1 NLRP3 RAB7A PCK1 CLEC5A AXL KDR PSMB5 DGLUCY STAT2 FOXM1 CCL18 MXI1 CD5 ENO1 IDH1 JUNB OAS1 TNFSF14 MARCO NOS3
Column: 12943_2023_1816_MOESM1_ESM.pdf-13-HLA-DPB1
Caption: Transcriptional profiling for each of these regions was performed (Fig. **1**)  Supplementary Material 1

Genes (9): BNIP3 MKI67 RPS6 IL32 HSPB1 GDF6 MYCT1 LGR5 IFITM2
Column: 12943_2023_1816_MOESM1_ESM.pdf-14-SFRP1
Caption: Transcriptional profiling for each of these regions was performed (Fig. **1**)  Supplementary Material 1

Genes (29): ALCAM ABL1 CFB ZEB2 TGFB2 HHIP NFE2L2 PSMB7 C4B COL6A3 IL1R1 NRP1 PDGFRB ITGA3 LAMA5 KRT19 SFXN1 KRT18 MUC1 MIF GLS HLA-DPA1 CD9 RPL7A GMIP KRT17 MS4A6A ITGB4 CDH3
Column: 12943_2023_1816_MOESM1_ESM.pdf-16-Target
Caption: Transcriptional profiling for each of these regions was performed (Fig. **1**)  Supplementary Material 1

Genes (42): MAP3K20 CTSS FCER1G FGF18 TYMP CXCL12 HLA-DQA1 CD81 SMAD3 CSF1 PLOD2 SOCS1 CIC HLA-DRA JAK3 ETS1 GIMAP4 NUP107 THY1 C7 WT1 CXADR TNFSF10 CD4 ANP32B C1QA API5 FGF9 LCP1 PRDX5 C1QB COX5B ALDOA IL33 IL32 CD63 ENG CD53 GBP4 CD74 PECAM1 GPI
Column: 12943_2023_1816_MOESM1_ESM.pdf-17-ITGA4
Caption: Transcriptional profiling for each of these regions was performed (Fig. **1**)  Supplementary Material 1

Genes (41): RPS27A NECTIN2 GPSM3 PDPN HSPB1 CD68 TECR IFI27 PCK1 SPP1 VCAN TFRC SREBF1 PTPRC IGF1R CDH2 CD200 BRD3 HLA-DMB GBP1 CD84 DNMT1 ITGB2 PIK3CD WIPF1 HLA-B RPL23 IFNGR2 ANXA1 COL27A1 MET CCND2 IFITM2 CYBB NLRC5 FCGR1A SLC16A1 CARD11 CD3D MCAM IRF8
Column: 12943_2023_1816_MOESM1_ESM.pdf-18-LAMP1
Caption: Transcriptional profiling for each of these regions was performed (Fig. **1**)  Supplementary Material 1

Genes (14): C1QB HLA-DMB HLA-DPA1 CTSS ENG HLA-DRA HLA-DMA CD14 FCER1G PECAM1 A2M WIPF1 C1QA ITGB2
Column: 12943_2023_1816_MOESM1_ESM.pdf-19-CSF1R
Caption: Transcriptional profiling for each of these regions was performed (Fig. **1**)  Supplementary Material 1

Genes (43): CD163 HLA-DQA1 CD74 GIMAP4 TBXAS1 CD68 HLA-DRB3 LGALS9 CYBB KRT18 LCP1 HLA-DRB4 IL10RA PTPRC ZEB2 MS4A6A ITGB4 CD4 LILRB4 EPHA2 FCGR1A PRKDC CLEC7A NCF4 CDH2 MS4A4A PPL HLA-DOA TNFRSF1B KRT19 LYZ CD84 CD9 CD53 CXCL16 C3AR1 LAIR1 SPRED1 FPR3 LAMC2 CD37 LAMA5 TLR1
Column: 12943_2023_1816_MOESM1_ESM.pdf-20-ITGA3
Caption: Transcriptional profiling for each of these regions was performed (Fig. **1**)  Supplementary Material 1

Genes (43): GIMAP6 HAVCR2 COL6A3 SLC39A6 CSF3R TNFSF12 PTGER4 JAK3 IGF1R COX6A1 FPR1 ITGA4 IRF8 NID2 SFRP4 SYK TLR2 SIGLEC1 CXADR CXCL12 RASA4 HCK DSP F13A1 ITGA1 FLNC SMARCA4 CFB PDGFRB THY1 HSP90B1 MET MRC1 MSR1 FZD6 FSTL3 SAMSN1 CD34 TP53 ITGAX FCGRT GMIP SFRP2
Column: 12943_2023_1816_MOESM1_ESM.pdf-21-INPP5D
Caption: Transcriptional profiling for each of these regions was performed (Fig. **1**)  Supplementary Material 1

Genes (42): C5AR1 C1S ATP2A2 TREM2 GPSM3 RB1 CMKLR1 PSMB10 ILF3 PRDM1 ITGAM S100A9 MUC1 RAC2 SKP2 MERTK LILRB1 NRP1 ITGAL MCAM LY6E NOTCH2 HLA-DQB1 OLFML2B EGFR CDH5 LILRB2 ERBB2 C7 CD36 JAML TLR4 FGF9 SLC16A1 C4B IFNGR2 GLS CAPN2 ELMO1 NCOR2 EFNA1 LYN
Column: 12943_2023_1816_MOESM1_ESM.pdf-22-ACTA2
Caption: Transcriptional profiling for each of these regions was performed (Fig. **1**)  Supplementary Material 1

Genes (43): IL2RA IL4R RIPK3 WT1 CTSH TFRC VCAN C1R NDUFS8 YTHDF2 CX3CR1 PIK3CD PSMB7 RAD21 ANXA1 ITGB8 CASP1 TPR UBA7 CDH3 PRDX5 APLNR GAS1 IL2RB FLT1 CKLF PLOD2 HSPA6 TUBB C2 TLR7 FLNB COL3A1 NECTIN2 HLA-DRB5 REL TNFRSF1A ETS1 TYMP SLC11A1 NDUFA13 CLU EIF4EBP1
Column: 12943_2023_1816_MOESM1_ESM.pdf-23-EFNA5
Caption: Transcriptional profiling for each of these regions was performed (Fig. **1**)  Supplementary Material 1

Genes (42): ALCAM NKG7 PRKCD NUMBL PPP2R1A ARNT2 BMP4 IL1R1 STING1 CSF2RB S100A8 WEE1 CDK6 GTF3C1 B2M IL17RA SOD1 CD86 KRT5 IL2RG NDUFB10 MCM7 API5 RUNX3 SERINC3 APP COL1A2 TNFRSF10B PUM1 LIF CCL4 PVR TMEM140 ZEB1 TDO2 IL21R CD46 ANGPT2 CXCR4 VCAM1 IDH2 DSC3
Column: 12943_2023_1816_MOESM1_ESM.pdf-24-MIF
Caption: Transcriptional profiling for each of these regions was performed (Fig. **1**)  Supplementary Material 1

Genes (43): CD200 PDGFC TOP2A CD2 CCNB1 NDUFA11 NDUFA7 STMN1 PFKFB3 SOS2 COL1A1 U2AF1 JAM3 STAT3 ASNS GRB2 MAPKAPK2 TNFRSF14 FGFR1 JAK2 CD83 NOTCH3 CTSW CCL5 FOXC1 COX6B1 MAP3K1 FLNA LY96 BCL2 TNFRSF12A PHGDH CACNB3 ANLN MFNG MCM4 NLRC5 CCND2 C1QBP TGFB2 CD48 DIPK2B KRT7
Column: 12943_2023_1816_MOESM1_ESM.pdf-25-MST1R
Caption: Transcriptional profiling for each of these regions was performed (Fig. **1**)  Supplementary Material 1

Genes (42): HACD2 RUNX1T1 SERINC1 CD55 RPL23 SNAI2 PIK3R1 CD3E GOT2 CD209 SRSF2 CACNA1C OAS1 DAB2 MSH6 TET2 NDUFB4 CBL CD8A PTEN PDGFB NFATC2 ITGA6 ICAM1 LEF1 PLA2G2A ITCH AKT2 HAMP HHEX CCR5 MDM2 HLA-E BST2 NFKB1 SMPD3 NPM1 NUP107 EGR2 SPRY4 LDHB PCNA
Column: 12943_2023_1816_MOESM1_ESM.pdf-26-NDUFA1
Caption: Transcriptional profiling for each of these regions was performed (Fig. **1**)  Supplementary Material 1

Genes (43): WNT2B SAA1 LFNG FGF18 FUBP1 TNFAIP6 RSAD2 BRD4 DEPTOR COL4A5 FAP KEAP1 MAP3K5 MAP3K20 COMP COX5B ANKRD28 GZMK MAP3K7 CD40 PDGFRA ADAM12 PRKAR1B IL1RAP IDH1 ETV1 POLR2A NR3C1 RGMB PEBP1 CDC25B TGFB1 POLR2H BRD2 CDK4 RAC1 TAPBP IL18 JAK1 OAS2 MMP9 GBP4 MYD88
Column: 12943_2023_1816_MOESM1_ESM.pdf-27-PPP2CB
Caption: Transcriptional profiling for each of these regions was performed (Fig. **1**)  Supplementary Material 1

Genes (42): CACNA2D1 LTBP1 MYC CASP7 EWSR1 MAP2K2 CD58 HDAC1 NFATC3 H2AX CD47 CLEC5A RPL7A MMP11 ALDOA SPP1 CFD AXIN1 IRS1 GNA11 CXCL10 BRD3 UBC CENPF IL15RA RORA SDHA SERPINA1 CCND1 HLA-DOB SELL TAP1 ANP32B MAPK3 SLAMF6 IL6ST NSD2 BAD CD69 C3 LTBR TBL1XR1
Column: 12943_2023_1816_MOESM1_ESM.pdf-28-HDAC2
Caption: Transcriptional profiling for each of these regions was performed (Fig. **1**)  Supplementary Material 1

Genes (43): P2RY13 HLA-B CCL18 CXCL9 PRKACB NFATC4 SOCS1 CXCL14 GPI CDH1 MARCO CGAS HHIP IRAK3 TICAM2 JUP RUNX1 SH2B2 PDPN TNFRSF11B JAG2 IRAK4 C4BPA FZD4 NLRP3 HLA-DPB1 CXCL13 NOTCH1 NOS3 CD3D ERCC2 THEM4 STAT5B CD81 H3-5 TNFSF10 CASP10 POU2AF1 JAG1 H3C2 TNFRSF25 IER3 IGF1
Column: 12943_2023_1816_MOESM1_ESM.pdf-29-DDIT4
Caption: Transcriptional profiling for each of these regions was performed (Fig. **1**)  Supplementary Material 1

Genes (43): PBX1 ID4 PIM1 PKM SOD2 NR4A1 BAMBI RPS27A IRAK1 JUNB RRAS2 CACNG4 CCL2 NANOG SHC1 MYCT1 COL5A2 PYCARD PURA TGFB3 CXCL2 BCAT1 LGR5 CD44 STC1 UBE2C CD5 SLC25A1 SHC2 SFN SLC2A1 L1CAM ID2 RIGI KRT17 TNFSF13B IRF2 CEBPB RRAD ALDOC SFRP1 ICAM3 RIMKLB
Column: 12943_2023_1816_MOESM1_ESM.pdf-30-NFKBIZ
Caption: Transcriptional profiling for each of these regions was performed (Fig. **1**)  Supplementary Material 1

Genes (30): SLAMF7 IL33 TYMS TPM1 H3-3A BIRC5 AXL NGFR CFI FZD7 HK1 IL34 CCND3 TGFBR1 SBNO2 FUT8 SETBP1 SERPING1 IL7R DKK1 TNF HDAC5 H3C8 PDCD1LG2 CDC20 CYLD EGR1 DUSP1 IL12RB1 CCL15
Column: 12943_2023_1816_MOESM1_ESM.pdf-31-CDKN1A
Caption: Transcriptional profiling for each of these regions was performed (Fig. **1**)  Supplementary Material 1

Paper: PMC10351128
